Paper: PMC6988378
Source: Rummagene, which extracts columns of genes from supplementary tables. Genes are given as human symbols even where the study used another organism, and not in the table's order.

Column: 12864_2020_6484_MOESM3_ESM.xlsx-Table_S2-Unnamed_3
Caption: (see the “Methods” section for details), n = 120 variants among 86 introns in **3**  Additional file 3 Table S2. Collection of variants used to compare the branch point predictions (n = 120)
Genes (36): ABCC8, ALPL, APC, BRCA1, BRCA2, CDH1, CFAP410, CFTR, COL4A5, COL5A1, DYSF, ENG, FBN2, FGD1, ITGB4, KCNH2, L1CAM, LCAT, LDLR, LMX1B, MLH1, MSH2, MSH6, NPC1, NTRK1, PALB2, PTEN, RAD51C, RB1, RHD, SLC40A1, TH, TSC2, UROS, VWF, XPC
